Gene lists read by software from the paper's tables and supplementary files (Rummagene). Names were converted to human gene symbols, whatever the organism studied; row order is not kept.

Genes (11): CHIT1, CXCL2, CXCL8, EPGN, EREG, FAM3B, IL12A, IL1A, IL1B, STC1, TNF
Column: ijms-26-04293.nxml-Table_2-Genes

Paper: PMC12072589
